Paper: PMC13403371
Source: Rummagene, which extracts columns of genes from supplementary tables. Genes are given as human symbols even where the study used another organism, and not in the table's order.

Column: v1.xml-Table_2-A_Discovery_ACCORD_GWAS
Genes (11): BCAS3, BMP2, CRACR2A, FAM241A, FBXO33, KIF2B, SLC39A10, SPINK5, TENM2, VSX2, WASL

Column: CPT-120-1004-s002.xlsx-Table_S5-Unnamed_2
Genes (123): ACKR3, ADAM19, ADAMTS16, ADGRB3, ADGRL3, AGAP1, AGO2, AJAP1, AKT3, ANO1, ARHGEF28, ASGR2, ASTN2, ATP12A, B3GNT2, BCAS3, BMP2, BRD7, CACNA1S, CALCB, CHD9, CLDN11, COL4A2, CRACR2A, CTBS, CXCL12, CYTL1, DLGAP1, DOT1L, DSCAM, DSCAML1, EFCAB8, EIF4G3, FAM241A, FBLN1, FBXO33, FBXW7, FGD3, GCK, GPR139, GRIA2, GUCA1C, HS3ST1, HS6ST1, HTR1A, ICMT, IGSF21, IKZF3, ITGAV, KAZN, KCNK1, KCNK2, KCNN3, KIAA0825, KIF2B, LARS1, LHX2, LRRN4, LRRTM4, MACROD2, MAGI2, MBTPS1, MEI4, MGAT5B, MRPL39, MTCL1, MYOZ2, NFIB, NHSL3, NID2, NPAS3, NPHP4, NRG1, NTN1, NUDT12, OR5K1, OTOL1, PARD3B, PHLDB2, PIK3R1, PLD1, PRICKLE1, PRKCH, PTPRD, PTPRT, RAB28, RALGAPA1, RASGEF1B, RASGEF1C, RIT2, SCARB1, SERPINB8, SIDT1, SLC2A12, SLC39A10, SLC39A11, SLC5A12, SNX13, SPAG16, SPECC1, SPINK5, SRD5A2, ST6GALNAC3, STK32A, STK32B, STOX2, SULF1, TCEA3, TENM2, TEX29, TMEM132C, TMEM230, TMEM260, TPBG, TPK1, TSHZ2, UBE3D, VCL, VSX2, WASL, YTHDC2, ZNF729, ZNF804B

Column: CPT-120-1004-s002.xlsx-Table_S10-Unnamed_1
Genes (104): ACKR3, ADAM19, ADAMTS16, ADGRB3, AGO2, AJAP1, AKT3, ARHGEF28, ASGR2, ASTN2, ATP12A, B3GNT2, BCAS3, BMP2, BRD7, CACNA1S, CALCB, CLDN11, CRACR2A, CTBS, CXCL12, CYTL1, DLGAP1, DSCAM, DSCAML1, EFCAB8, EIF4G3, FAM241A, FBLN1, FBXO33, FBXW7, FGD3, GCK, GPR139, GRIA2, GUCA1C, HS3ST1, HS6ST1, ICMT, IGSF21, IKZF3, KAZN, KCNK1, KCNK2, KCNN3, KIAA0825, KIF2B, LARS1, LHX2, LRRN4, LRRTM4, MAGI2, MEI4, MGAT5B, MRPL39, MTCL1, MYOZ2, NFIB, NHSL3, NID2, NPAS3, NPHP4, NRG1, NUDT12, OR5K1, OTOL1, PIK3R1, PLD1, PRICKLE1, PRKCH, PTPRD, PTPRT, RAB28, RALGAPA1, RASGEF1B, RASGEF1C, RIT2, SCARB1, SERPINB8, SLC2A12, SLC39A11, SNX13, SPAG16, SPECC1, SPINK5, SRD5A2, ST6GALNAC3, STK32A, STK32B, STOX2, SULF1, TCEA3, TMEM132C, TMEM230, TMEM260, TPBG, TPK1, TSHZ2, UBE3D, VCL, VSX2, YTHDC2, ZNF729, ZNF804B
